Paper: PMC8396505
Source: Rummagene, which extracts columns of genes from supplementary tables. Genes are given as human symbols even where the study used another organism, and not in the table's order.

Column: ijms-22-09004.nxml--TRM_Marker
Caption: studies were identified in the clinical research databases using any of the search strings. **Table 1**  Tissue-resident memory T (TRM) cell markers used by authors to define skin TRM cells. Often, a combination of markers was used. For the most part, TRM cells were either defined as CD3+, CD4+ or CD8+ T cells with an expression or absence of different markers. CD49a (α-subunit of the α1β1 integrin receptor) is another marker with important delineating functional implications. CD69 suppresses sphingosine-1-phosphate receptor 1 expression, which prevents T cell egress from tissues into the circulation. CD103 binds E-cadherin on epithelial cells, which mediates retention of T cells in the skinCD3CD4CD8CD27CD39CD44CD45RACD45ROCD49aCD62LCD69CD103CD122CD127CCR4CCR6CCR7CCR8CLACXCR6KLRG1TCRα/βTCRγ/δVLA-1Vγ3Vγ4Vδ4γδ
Genes (18): CXCR6, CCR4, CCR6, CD8A, ITGAE, CCR8, CD27, IL7R, CD69, ENTPD1, KLRG1, ITGA1, SELL, SELPLG, CD4, CCR7, IL2RB, CD44
